Paper: PMC10082301
Gene lists read by software from the paper's tables and supplementary files (Rummagene). Names were converted to human gene symbols, whatever the organism studied; row order is not kept.

Column: medi-102-e33429.nxml--Gene_name
Caption: non-POP groups were terribly different. In patients with POP, add up to 41 lncRNAs (**2**)  Top 10 differentially expressed genesUp-regulated LncRNAsTMPRSS11BPLA2G4DC10orf99SERPINB3TMPRSS11ESPINK5TMEM79KRT4KRT13Down-regulated LncRNAsITGAVFCGR3BNCMAPPIGRWIF1CRABP1NR4A3NR4A1CHGBKIF1A
Genes (19): CHGB, CRABP1, FCGR3B, GPR15LG, ITGAV, KIF1A, KRT13, KRT4, NCMAP, NR4A1, NR4A3, PIGR, PLA2G4D, SERPINB3, SPINK5, TMEM79, TMPRSS11B, TMPRSS11E, WIF1
